Source: Rummagene, which extracts columns of genes from supplementary tables. Genes are given as human symbols even where the study used another organism, and not in the table's order.

Genes (14): ATM, BRCA1, BRCA2, DNA2, FANCA, FANCC, FANCG, MLH1, PALB2, PMS2, POLH, POLK, RNASEH2B, TP53
Column: 12885_2024_Article_12160.nxml-Table_2-Gene

Genes (37): ATM, BARD1, BLM, BRCA1, BRCA2, BRIP1, CHEK2, ERCC2, ERCC3, ERCC5, ERCC6, ERCC8, FANCA, FANCC, FANCD2, FANCE, FANCG, FANCI, FANCM, MLH1, MRE11, MSH2, MSH3, MSH6, MUTYH, NBN, NTHL1, PALB2, PMS2, POLH, RAD50, RAD51C, RAD51D, RNASEH2A, RNASEH2B, TP53, XPC
Column: 12885_2024_Article_12160.nxml-Table_4-Gene

Genes (36): ATR, DCLRE1C, DDB2, DNA2, ERCC1, ERCC4, FAN1, FANCF, FANCL, GTF2H5, LIG1, LIG3, LIG4, MCM2, MCM4, MCM5, MCM7, NHEJ1, POLD1, RAD51, RAD51B, RAD54L, RBBP8, RNASEH1, RNASEH2C, SLX4, SSBP1, TELO2, TOP3A, UBE2T, UIMC1, UNG, XPA, XRCC1, XRCC2, XRCC4
Column: 12885_2024_Article_12160.nxml-Table_4-Gene_1

Genes (7): BRCA1, BRCA2, MLH1, MSH2, MSH6, MUTYH, TP53
Column: 12885_2024_Article_12160.nxml-Table_6-Gene

Genes (6): BRCA1, BRCA2, POLD1, RAD51, XPA, XPC
Column: 12885_2024_12160_MOESM3_ESM.xlsx-Sheet1-Supplementary_Table_1_Summay_of_previous_evolutionary_studies_in_DDR_gene_variation

Genes (73): ATM, ATR, BARD1, BLM, BRCA1, BRCA2, BRIP1, CHEK2, DCLRE1C, DDB2, DNA2, ERCC1, ERCC2, ERCC3, ERCC4, ERCC5, ERCC6, ERCC8, FAN1, FANCA, FANCC, FANCD2, FANCE, FANCF, FANCG, FANCI, FANCL, FANCM, GTF2H5, LIG1, LIG3, LIG4, MCM2, MCM4, MCM5, MCM7, MLH1, MRE11, MSH2, MSH3, MSH6, MUTYH, NBN, NHEJ1, NTHL1, PALB2, PMS2, POLD1, POLH, RAD50, RAD51, RAD51B, RAD51C, RAD51D, RAD54L, RBBP8, RNASEH1, RNASEH2A, RNASEH2B, RNASEH2C, SLX4, SSBP1, TELO2, TOP3A, TP53, UBE2T, UIMC1, UNG, XPA, XPC, XRCC1, XRCC2, XRCC4
Column: 12885_2024_12160_MOESM6_ESM.xlsx-Sheet1-Supplementary_Table_4_List_of_1_266_DDR_PVs_shared_between_modern_and_ancient_humans; 12885_2024_12160_MOESM8_ESM.xlsx-Sheet1-Supplementary_Table_6_Relationship_between_coding_length_and_PV_number

Genes (72): ATM, ATR, BARD1, BLM, BRCA1, BRCA2, BRIP1, CHEK2, DCLRE1C, DDB2, DNA2, ERCC1, ERCC2, ERCC3, ERCC4, ERCC5, ERCC6, ERCC8, FAN1, FANCA, FANCC, FANCD2, FANCE, FANCF, FANCG, FANCI, FANCL, FANCM, GTF2H5, LIG1, LIG3, LIG4, MCM2, MCM4, MCM5, MCM7, MLH1, MRE11, MSH2, MSH3, MSH6, MUTYH, NBN, NHEJ1, NTHL1, PALB2, PMS2, POLD1, POLH, RAD50, RAD51, RAD51B, RAD51C, RAD51D, RAD54L, RBBP8, RNASEH1, RNASEH2A, RNASEH2B, RNASEH2C, SLX4, SSBP1, TELO2, TOP3A, TP53, UBE2T, UNG, XPA, XPC, XRCC1, XRCC2, XRCC4
Column: 12885_2024_12160_MOESM9_ESM.xlsx-Sheet1-Unnamed_2

Paper: PMC10993466
